Paper: PMC4143414
Source: Rummagene, which extracts columns of genes from supplementary tables. Genes are given as human symbols even where the study used another organism, and not in the table's order.

Column: epi-9-987.nxml--Gene
Caption: in a panel of SI-NETs, together with blood and normal ileum used as references (**Table 1**)  Table 1. Summary of results from gene specific promoter and global methylation quantificationn =Gene specific promoter methylationWIF1RASSF1ACTNNB1CXCL14NKX2–3P16 (CDKN2A)LAMA1CDH1CDH3P14 (CDKN2A)SMAD2SMAD4HIC1APCGlobal methylationLINE1ELISA
Genes (11): APC CDH1 CDH3 CTNNB1 CXCL14 HIC1 LAMA1 RASSF1 SMAD2 SMAD4 WIF1
